Paper: PMC11327001
Gene lists read by software from the paper's tables and supplementary files (Rummagene). Names were converted to human gene symbols, whatever the organism studied; row order is not kept.

Column: CTM2-14-e1796-s002.xlsx-Table_S1D-Gene
Genes (853): SLC25A12, EIF2AK1, MTA1, COA6, EPHX1, UTP23, ACOT8, XPOT, BOLA1, PPIL2, POR, FH, CLASP1, CENPO, RNF114, DDX39A, DDX59, ZNF638, ATAD2B, DCAF7, DESI2, DLG1, HM13, POLR3C, FTSJ3, FAM221A, SMG7, KLF4, RHBDD2, PSMD12, TBC1D4, TRIP11, BPIFA1, TIA1, DOCK9, ACP1, NDUFAF6, ALYREF, OGFR, SLC25A10, FBXO45, PSMC1, SAMD12, DMKN, GSS, RBM4, DHCR7, CCNK, PSEN1, PRSS8, CDK5RAP2, ENDOG, SMG8, TRMT61B, GRB7, EIF3B, MTIF2, TTL, STX16, MPLKIP, CDYL, NHERF1, SNW1, CDK5RAP1, PEX19, PMVK, PTGR2, ENY2, MSH2, SURF6, MED22, IRF2BP2, WDR43, KCTD1, ABHD3, SMARCB1, MAFG, ADCY3, PAK4, MDH2, IPO9, TRIP13, UBAP2L, RPRD1B, RAB22A, RALGAPA1, KLC2, TFRC, DDX31, CHD6, USP13, KDM1B, EIF4H, CNPY3, PCYT2, LRRC8A, RBBP5, SUPT7L, RAD23B, MRPL45, ARL8A, DTD2, MRPL12, HELZ2, RBM18, PLOD3, CASKIN2, POM121C, UBE2Q1, FBXL20, TSEN15, RSBN1L, CUX1, PHB1, SDK1, UBE2L3, NSUN5, MTX1, DCXR, SLC12A9, ARHGEF2, CEBPZ, ASH1L, AJUBA, SRSF2, HNRNPA3, TM9SF4, PSMD4, NAA20, KLHL7, PTRH1, NIFK, RIOK1, LCLAT1, MRPS5, SIPA1L2, ARFGAP1, PSME4, SRRT, MRPL24, MGME1, LSM14B, APEX1, LYSMD1, SLX4IP, RNF20, CBLL1, RSRC1, GTF2E1, EIF2B4, AHSA1, F11R, PSMC5, IGF2BP3, ARHGAP5, METTL17, CABIN1, CHTOP, TARS2, MFN1, SNRPD1, ZNF639, MOCS3, PTCD3, DNAAF5, RPL7L1, WDR62, YEATS2, NDC80, RMND5A, CCT3, KANSL3, SNRPB2, GGPS1, NOL4L, RPL23, ZFP64, TBCE, TOP1, POLD2, SNRNP200, MED30, SERINC3, FARP1, GNB1L, MKKS, RBBP8, TMEM245, SPIN1, MRRF, EIF2S1, EXOSC2, IRF2BPL, NELFCD, ARHGEF26, U2SURP, FASTKD4, FXN, SET, GNPAT, OLA1, SBSN, POFUT1, ALG3, RAD21, LIN9, RALB, RPL12, PARP4, SNRNP27, NXT1, SETDB1, FSAF1, DNMT3A, ZBTB14, HIRA, STON2, VKORC1L1, METTL3, WDR5, NCS1, POLR2H, CLIP4, TUBB4B, TOX4, NOS1AP, ORC5, C1orf35, POGK, STARD7, GEMIN2, ZNF277, PTPN3, BRMS1L, WDHD1, CEBPZOS, PFN2, DDX18, CYCS, GCFC2, UBXN7, LANCL2, NCBP2, ATP11B, CTNNBL1, KDM3A, ANKS6, GTPBP10, STAMBP, LRPPRC, SPR, KIAA1671, TFIP11, CAMSAP1, SLC25A13, MPHOSPH10, TBCC, UBA2, TIMCC, DNAJC5, DBR1, FLAD1, SENP2, TYMS, TMEM70, ADD2, CLK2, SART1, YWHAG, RIOK3, HNRNPL, GRHL1, RALGAPA2, TYW1, BPTF, GTF2I, PDRG1, SARS2, MBOAT2, SF3B2, RHOT1, ZNF318, PTPN1, TOPBP1, RBM26, TEX2, MRPL2, RBM39, PLD1, PTBP3, NCCRP1, FUBP3, RPRD2, TRMT6, PRPF6, PSMD11, NUDT8, ADAR, DYNC1H1, GTF3C5, JAG1, EML4, ADNP, GPNMB, DSCC1, EIF2A, AHCTF1, REPIN1, IMPACT, CTSV, PRMT5, IQGAP3, POLR1B, TSEN54, ZNFX1, COA1, PNO1, GPI, ZKSCAN1, PUM2, GEN1, CUL4A, POP1, SETD3, ZNG1B, PDCD2L, PRRC2B, DHX57, CHRAC1, ISG20L2, FOXK2, USP14, SUCO, MIB1, MCM7, REXO4, TECR, RNF168, TP53BP2, AIF1L, CKS1B, SIAH2, NOP9, ATL2, USP34, CEP68, EXOC6B, PRDX6, DDX27, ASNS, SRPK2, LIN37, SSR1, FKBP3, SUPT16H, FAM20B, PNPT1, NOL10, ROCK2, PRPF4, KPNA4, KLF5, TPD52L2, SMYD2, BICD2, SPTLC1, FBXO11, PRKRIP1, BZW2, TRUB2, NCAPH, CIZ1, DHX36, PMS2, SRSF7, XRN2, ABAT, TGIF1, SURF2, EIF2AK2, DLD, MTERF3, PMPCB, DNAJC2, NUDCD1, TC2N, XPO1, CARS2, SPTBN2, CPSF3, SIPA1L3, URB2, GPATCH11, RAB10, TOP3B, LRWD1, HNF4A, METAP1D, RAE1, TSKU, PYGO2, TRRAP, PPM1L, ARMC10, MARK1, HNRNPK, RBM34, POP7, TEX10, PHC3, EXOC8, MNAT1, SF3B4, BDH1, NUP188, SNAPC4, CENPF, NSRP1, MED1, BRAT1, TSTD2, PRPF3, NUP153, NCSTN, ACIN1, ZNF146, PCIF1, UBQLN1, HSD17B7, MAT2A, PRRC2C, ACTL6A, MSH6, ARFGEF2, RANBP1, RAD51C, NCAPD2, STK4, PSMC2, BAIAP2, GTF3C2, AAR2, PAK1IP1, FERMT1, ZC3H8, POMK, PRKRA, GSK3B, PARL, GNA13, RBM8A, NAA35, MRPL35, MRPL40, STAU1, FDPS, DHX9, TRMT10C, YWHAB, ECT2, PRKAB2, TFB2M, ABHD17B, OTUD7B, IMMT, LMTK2, PRKCSH, PHF2, GET4, CDK9, CACYBP, NUP214, SIPA1L1, GGCT, HEATR5A, TTC33, RBM12B, NTRK2, ATAD2, GINS1, MRPL41, ATP9A, ANP32B, AUP1, BAIAP2L1, KRTCAP3, MEGF9, KPNA2, HNRNPC, MEPCE, NEK3, MRPL48, PIP5K1A, PTGES2, LGALS8, NANP, GPATCH4, CKAP2L, OSGEP, GLMP, ANAPC1, EPHB3, PPM1G, NFU1, VSNL1, CDIPT, DPM1, SYPL1, CRKL, HDHD3, ACYP1, NIT2, DGUOK, UBQLN4, PRCC, CHD8, EXD2, EAPP, MSTO1, ZBTB43, SMC2, C17orf75, RECQL5, DARS2, NUP133, ESRP1, PYCR2, TRIP6, YWHAQ, MTHFD2, OPA1, PCYT1A, DPP3, ZNF687, PSMD8, RFC4, POLR1C, GTF3C4, MED27, SPRTN, BRD9, TRIM11, KIF3B, DDX42, MRPL21, S100A11, PTGR1, CNST, TRMT2A, SNRNP48, NCBP1, KCTD3, FADD, YLPM1, PMPCA, MED13, PC, PURB, MCM2, BLMH, TXN, HSPH1, BAZ1A, CPSF4, SRP9, GPATCH2, TMEM41A, TACO1, DEK, QPRT, NDUFAF7, NT5C3A, SMC4, TASP1, PARP1, SNRPD3, PFDN2, ILF2, TMEM141, RNF187, ESCO1, WDR89, COX20, PAK2, IARS2, ISCA1, OXLD1, RBM42, NUF2, EPB41L1, RRM2, SMG5, GFM1, RAB14, YKT6, GLE1, CENPB, SENP5, RTKN, CHMP4B, KMT2B, TOR2A, TRIM59, MED6, MRPS21, RC3H2, EGLN1, DDX56, CCT7, SAMD4B, PCNA, PARP2, CMSS1, MRPL50, SOX2, PSMB5, ABHD11, NRCAM, SLIRP, PNPLA8, ACSS1, FBXL18, NPC1, CDR2L, HTRA2, MRPL19, TSLIG3C, SCYL1, SDE2, NOL8, NOL11, NPLOC4, OSBPL2, ASB6, KCTD15, VPS72, TBC1D2, CRNKL1, CAD, DPY30, USP39, SLC27A4, XPA, SLC1A4, ANLN, UBE2O, TP63, YES1, NAMPT, TBCB, TOMM34, PSMD2, CHEK2, CORO1B, TBL1XR1, TRA2B, GMPS, PSPH, SAP30BP, SRP54, SNX8, PIGX, SBDS, HDGF, EHMT1, NTMT1, CHCHD10, MRPS9, SPATA20, PUS7, HK2, GATAD2B, CERS2, DLST, KPNA3, EFNA1, DGCR8, CHML, AHCY, MRPS7, GABPB2, DYNC1I2, TUFT1, MTA3, POLR1A, EGFR, PPP1R3D, EIF2S2, DCUN1D1, SNRPG, FOXK1, RPP40, C9orf78, EPCAM, TRMT5, GSTP1, DIDO1, RAB25, MYCBP, POU2F1, EEF1E1, DCAF13, MATN2, ASXL2, CDK12, NMD3, NDUFAF5, XPO5, AIP, TRIM56, TXNRD2, NUDCD3, POLR2J, TOMM20, USP7, MRPL47, PCBP1, NFS1, TMEM17, PRKCI, XPO4, POLR3F, ABCF3, HAUS5, ESF1, DLGAP5, RUSC1, PRPSAP1, HSPB1, INIP, KDM2A, KAT7, ADI1, BRD3, AVL9, MRPL9, AMZ2, TTC14, CWC25, LSG1, GIGYF1, RALY, HNRNPU, EXOC7, RALGAPB, CKS2, SLC4A1AP, AGO2, ASPSCR1, PFDN4, BAZ1B, PIGU, HLTF, CPNE1, UBAC1, NTPCR, MRPS2, UQCRB, POGZ, TSLIG2, TTYH3, C2orf68, DYNC1I1, OTUD6B, MRPS12, ARFRP1, TTF1, INTS2, CORO2A, LSM14A, GLI2, CTSA, NELFB, NGDN, SP3, TSN, DNMT3B, RMI1, STX6, SMPD4, PTDSS1, NDUFA8, XPR1, ACAP2, ALKBH4, TPX2, ZNF462, MBIP, RXRA, NUP85, STX4, GIPC1, NIPSNAP3A, VAPB, NUFIP2, PMF1, SLC25A1, CBX3, MAVS, SIX4, FXR1, BOLA3, PTRH2, MTX2, KDM5B, ZMYND8, ABCC5, TARBP1, TLE1, KIDINS220, RFC2, CHCHD2, HAX1, HEATR1, BUD31, RNF220, NUBPL, EIF4G1, UQCC1, NCOA5, NAA30, DNAJC19, DNAJC30, RAD9A, IGF2BP2, TLK1, MEX3A, RP9, TDRKH, CHAC2, MRPL27, WDR70, INTS8, FAM185A, RRP36, POLE3, B4GALT4, LGALSL, SPRR3, RIT1, DAP3, UTP6, TNS3, PIK3CA, ZSCAN21, CDK13, PPP2R5E, PLCG1, SF3B6, KIF16B, MRPL14, POLG2, NUCKS1

Column: CTM2-14-e1796-s004.xlsx-Table_S3A-TF
Genes (1132): TBX22, KLF16, RBFOX2, MEIS1, NANOG, FOXA3, HIRA, RARA, NFIX, CASZ1, SFPQ, LRRFIP1, HSF2, HOXC5, KMT2E, DMRT1, HES3, BCL11A, ATOH7, RUVBL1, IKZF1, ERG, TRIM28, PAWR, HOXD13, NR1H2, PIR, FOXC1, CIITA, MEOX2, GATA5, HLF, HOXC9, ARID1A, FOXA2, SP7, SF1, ZNF266, DLX5, PPP1R13L, IKZF2, TFEC, SOX10, HOXA13, ZNF804A, NKX2-3, FOXO1, HOXC4, DOT1L, SMAD5, PIAS1, FIZ1, FOXP4, PPARA, MAFA, NRG1, NR5A1, NACC1, E2F4, HOXA11, CNOT7, MUC1, MNX1, TBX2, VSX2, CEBPB, SMAD2, FLYWCH1, MYF5, HOXA2, TFE3, GRHL3, MITF, PTF1A, CGGBP1, PAX6, SALL3, FOXQ1, ZNF202, DACH1, ZNF174, ZNF77, FLI1, HOXB4, ZNF260, PAX3, NR0B2, DNAJC1, SRCAP, KLF4, SIN3A, ZNF184, ZMYND11, KLF7, USF2, PITX3, ZNF667, ETS1, FEZF2, BACH2, PAX7, KLF15, ELF1, ZNF362, GLIS1, FOXS1, IRF1, RFX4, PRRX2, LHX9, SIRT1, RERE, SP8, RELB, STAT1, PARP9, CREBL2, ZMYND8, ZKSCAN3, APBB1, SHOX2, NAB1, KLF11, ZKSCAN7, LITAF, YAP1, HIVEP3, PRDM4, FOXI3, ETS2, TRIM21, NKX2-6, MYOCD, BACH1, DMTF1, CXXC1, IRF3, RBPJL, ZNF419, ZNF354C, FOXD3, SMAD3, RORA, ATF7, TTF1, HSF4, TRIM27, NKX3-1, ZNF267, ZNF250, PBX2, ZBTB20, MED26, ZFPM1, TFCP2, KLF17, ALX1, ZHX2, JUND, PIN1, AR, KLF2, OTX1, POU3F2, NR4A3, HOXD9, ID2, HOXA10, NME2, TLE1, POU2F2, ATF1, ARNT, TFDP3, PRDM16, PROX1, KAT6B, FOSL1, XPC, MEOX1, SALL4, MAZ, UBP1, TAF1, POU5F1, FOXD1, ETV3, TFCP2L1, HEY2, NEUROD4, ZBTB48, TCF3, GLI1, SP3, KLF10, ADNP2, SIX1, NR6A1, EMX1, MED1, FOXL2, LHX8, GLI2, ATRX, MAF, ZNF331, CREB3L3, PRMT5, SIRT6, ATOH8, SP2, SKI, ZNF461, JUN, HLX, ISX, DMAP1, VSX1, NR1D1, ZNF256, HSF1, TGFB1I1, NHLH2, CHD4, LYL1, ZXDC, MTA3, NKX2-1, ALX3, E2F3, INSM1, GBX2, NFIL3, HIC1, ID3, DRAP1, MEIS2, ZBTB8B, TBX3, TBXT, NCOR2, YY2, HOXC10, IRF5, GTF3A, ZNF699, ZNF316, HOXD1, VEZF1, ZNF335, YBX1, KLF14, CTCF, LMX1A, ZNF85, FOXO4, PPARG, TBX6, ZNF148, GCM1, MXD4, MIXL1, SREBF1, PRDM5, ZNF571, MAFF, SOX2, RBPJ, DEAF1, RFX1, CTCFL, MAML2, IRX3, NFE2L3, PA2G4, HOXC8, ATF2, SPDEF, POU2AF1, HOXD12, NEUROD2, RNF14, ETV6, MYC, ETV2, ONECUT2, ZNF444, ZBTB7A, TSHZ1, RCOR2, STAT6, POU3F1, RFXANK, OTP, CCND1, HES1, NPAS4, ZNF219, ZBED6, DLX3, TCF7L1, TRIM22, NR2F6, HOXC11, HTATIP2, HOXB5, ZFP64, ZIC3, KLF12, LHX4, ZNF76, FOXP3, PAX1, SIM1, SOHLH1, DDIT3, RBAK, PITX2, SRY, EPAS1, NAB2, ALX4, LMO4, IRF8, NPAS1, THRB, CBFA2T3, VENTX, CTBP2, TRIM8, NDN, ZNF382, ZFP42, DLX1, NPAS3, TSG101, ZGLP1, GATAD2B, HNF4A, POU6F2, NR1H3, HOXD3, HOXB9, HCFC1, HMX1, PHF1, CEBPD, ARX, ID1, RCOR1, ZBTB14, SALL1, ENO1, ASCL2, DUX4, NKX2-5, ZNF195, DNMT3L, NFIC, RARG, NACC2, ELF5, EVX1, DNMT3A, NRIP1, NOTCH1, SMARCA4, TRRAP, E2F5, PGR, IRF4, SNW1, MEF2B, VHL, GFI1B, POU4F1, RB1, PRRX1, TBX20, SKIL, CUX1, RELA, E2F1, EGR1, ZNF569, E2F2, TCF7L2, CREB3L2, KLF6, MAX, LDB1, SNAI1, MLXIP, ZNF395, SP6, HAND2, TBX18, TFAP2A, ISL2, ZNF383, SOX6, HAND1, PROP1, THRA, OLIG2, TLX2, HIVEP1, NCOA2, ZNF503, CREBRF, ZNF160, FAM170A, GTF2A1, HDAC1, ZNF239, TCF12, DBP, ASXL1, HINFP, ZNF436, MYF6, HOXC13, SCX, NFYA, FOXJ2, URI1, TBP, ZNF410, ZNF423, CBFB, ING4, ARID4B, JUNB, HMGA2, TFAP2D, DDX5, IRF2, SUPT20H, PPARGC1B, PAX9, TCF23, ZNF165, PAX5, NFE2L1, SOHLH2, HNF1B, MBD2, GCM2, HMGB2, SOX9, OVOL2, ZNF322, ZBTB38, ZNF91, BCOR, NR4A1, PKNOX1, SOX7, PHB1, GSX1, EBF1, SPZ1, SOX15, AHR, SALL2, CEBPA, PARK7, CTBP1, FOXC2, RYBP, GABPA, MNT, MAFG, PRDM14, SPIC, FIGLA, HOXD10, TFDP1, SP100, SSRP1, MAFB, HDAC5, STAT5A, ZFAT, OTX2, EBF2, HDAC3, TRIM24, ASCL1, HHEX, TFAP2B, CITED2, NCOA1, NFKB1, SMARCE1, PDX1, MYBL2, TBX15, DRGX, CEBPZ, TCF21, THAP9, HMGB1, TWIST2, NEUROG3, NHLH1, ASH1L, MED12, ZNF492, NKX2-8, NFATC1, MLXIPL, HESX1, ZBTB2, ASCL4, ESR2, PITX1, NFKBIB, PASD1, ESR1, NR1I3, SMARCB1, SRSF2, MRTFA, ZBTB5, LMO3, TAL1, TBR1, CREM, MYRF, RUNX2, NFYC, NPM1, GLIS3, SND1, KAT5, NPAS2, ZBTB22, ZNF224, SOX4, HOXA9, NCOA4, BMAL2, EOMES, IRX5, ELK1, TBX21, NKX6-1, GATA1, MED15, ZNF653, KDM2B, CNOT4, FEZF1, HIPK2, WNT3A, NFX1, FOXF1, ZNF205, ZEB2, KDM5C, ZNF143, NR3C1, KDM5B, TEAD2, ZSCAN9, E4F1, HDAC4, THAP7, TRIM5, MYBL1, EVX2, ZSCAN18, HOXD8, TP73, RXRB, TLX1, SOX5, PREB, CUX2, HOXD4, FOXP1, ELK4, SIX4, YBX3, RORC, NR2C2, NRL, SMAD4, TOX2, ID4, HOXB6, PHOX2B, ZNF417, PLSCR1, ZEB1, FOSB, ZNF350, OSR1, HMX2, IRX1, ETV5, SP1, MESP2, EID1, BCLAF1, ELF4, NFE2L2, SIX5, GATA4, TBL1XR1, EBF3, YY1, NFATC3, HOPX, EGR2, LIN28A, SMAD6, KCNIP3, NR5A2, CREBBP, RHOXF1, DMRTA1, ZNF274, PBRM1, HOXB7, IKZF3, FEV, OSR2, KAT2A, FUS, ZGPAT, PRDM2, KAT7, KAT8, DR1, LMX1B, TERF2, GRHL2, NOBOX, HOXA7, FOXK2, SOX11, HDAC7, TBL1X, AKNA, NOTO, RXRA, KDM2A, TP53, BHLHE41, PHF5A, PARP14, ZIC1, ZFHX4, NR1D2, TLE4, SMAD7, HOXA4, SNAI2, ZBTB17, PRDM10, ZFP57, FOXF2, NCOR1, HOXA1, BHLHE40, ZNF189, AEBP1, RUNX3, NCOA3, NFKBIZ, ZNF2, TP63, UTF1, LHX3, ZNF384, AEBP2, GATA6, MTF2, SMAD1, CCDC62, ARID4A, KMT2A, CDX4, IRF2BPL, ZNF521, SOX1, LHX2, TBX5, MAFK, THAP1, TFDP2, SMAD9, EHF, MYOD1, ZIC2, IRF9, FOXO3, CREBZF, ZSCAN26, EGR3, FOXD2, ISL1, KLF3, NFAT5, WWTR1, HES5, ATF3, PRDM1, TFEB, ADNP, TBPL2, ZBTB4, PIAS2, HNF4G, PER2, CDX1, ZFHX2, KAT6A, PHOX2A, NONO, ZNF135, MTF1, NFATC4, KMT2B, NEUROD1, KDM5A, MEIS3, FGF2, ETV7, HOXB2, SOX17, OVOL1, ZNF263, EP300, STAT3, SIX3, MEF2A, CEBPG, TFAM, BBX, TCF20, BRCA1, HOXA3, ONECUT1, PURA, ZNF24, RAX, MECP2, FOSL2, FOXJ1, ZNF8, LMO1, STAT4, EGR4, ZNF711, SIN3B, POU4F2, PARP10, ZNF652, HOXD11, GSC, ZBTB44, BCL3, HOXA5, VDR, HIVEP2, POU3F4, SATB2, SREBF2, GLI3, SATB1, TRIM14, DNMT1, ZC3H8, ZBTB12, NFIB, UBTF, TBPL1, MYT1L, FOXD4, ELK3, MLX, MXI1, THAP11, PCBD1, DMBX1, ATOH1, CREB3L4, TLE3, KLF13, NKX6-3, ESX1, ABL1, MEF2D, PBX4, CARF, MECOM, SMARCA1, TP53BP1, ZNF217, NUPR1, FOS, POU1F1, APEX1, SIM2, MYCN, PML, SCRT1, MSX1, LBX1, HMBOX1, SUPT3H, CREB1, AHRR, TOX, SMARCC1, DNMT3B, SP4, CDC5L, ESRRB, SP5, NR2F1, KMT2D, L3MBTL1, DLX2, BRD4, REL, MESP1, USF1, ZXDA, TCF4, RBBP8, RUNX1, IRX2, SHOX, TCFL5, E2F8, BCL11B, ZNF236, MTA1, PLAGL2, TAF12, FOXO6, BCL6, HOXB8, CLOCK, EZH2, GRHL1, CIC, TCF15, VAX2, NFKB2, CREB3L1, ZNF431, ETV4, TEAD1, TRIB3, HES4, ZNF750, ZHX3, ZNF671, TEAD4, NCOA6, BARX2, TADA2A, SOX14, TSHZ3, SETBP1, TEF, HEYL, IRF6, GFI1, AIP, ARID3A, SMARCA5, DLX6, BRD7, SPI1, MYCL, HES6, HOXC6, ZNF32, FOXL1, NR3C2, ESRRA, BTAF1, ZNF304, HBP1, JDP2, ZNF277, EN1, BTG2, TBX4, BATF, MYT1, SRF, FOXI1, EN2, PEG3, SPEN, ZBTB7C, HOXB13, GATA3, TFAP2C, CRX, ZNF692, PPARGC1A, ZFX, IKZF4, RARB, IRX4, POU4F3, E2F6, FERD3L, HDGF, ZBTB8A, BARX1, XBP1, CTNNB1, STAT2, LHX1, MEF2C, ZKSCAN4, NFE2, CEBPE, JAZF1, ARID5B, MAML1, GZF1, PHF20, KLF8, E2F7, ZBTB33, PURB, MSX2, PAX2, RBCK1, ZFP1, FOXK1, ZNF134, SOX18, FOXM1, OLIG1, TOX3, ZMIZ1, SOX8, RORB, ZFPM2, HIF1A, EMX2, HIF3A, PATZ1, ARHGAP35, ATF4, ELF3, HMGXB4, RXRG, ESRRG, RFX5, PIAS4, HEY1, FHL2, NR0B1, ZFHX3, ZBTB18, ONECUT3, PAX4, ZNF398, WT1, MTA2, LMO2, DTX1, ARID3B, NFYB, ZBTB16, TBX1, IRF7, TLX3, MXD1, CREG1, TRIM62, PPARD, MYB, PAX8, AIRE, RREB1, HOXB3, LYAR, STAT5B, HDAC9, PLAGL1, IKZF5, RLF, ETV1, CREB5, MZF1, STOX1, NR2C1, NKX3-2, TAF5, TCF7, ELF2, CAMTA1, BSX, NR1I2, ZSCAN10, BHLHA15, PHF8, NRF1, RFX3, UNCX, CREB3, NKRF, TRIM15, ST18, TFAP4, NR4A2, FOXA1, GTF2IRD1, ZBTB7B, NSD2, KLF5, ZSCAN21, ARID1B, SOX3, TRPS1, KMT2C, TRIM31, TFAP2E, VAX1, FOXG1, TSC22D1, PIAS3, ZNF140, NFKBIE, REST, NKX6-2, MKX, LCOR, BHLHE22, GTF2I, FOXN1, HES7, ZNF20, MYOG, POU2F1, KLF1, KLF9, ARID5A, ZNF746, CDX2, ZNF268, NEUROD6, NFIA, BPTF, BATF2, NANOGP8, ZNF451, JARID2, BHLHE23, TGIF1, TRERF1, ATF5, PLAG1, HR, COPS5, NR2F2, LEF1, TLE5, HMGA1, ZNF16, ZBED1, NEUROG2, DLX4, ZNF296, RFX2, TBX10, FOXN4, ZBTB10, HMG20B, LHX6, KDM5D, NR1H4, KDM3B, TET2, DAXX, NFATC2, GSX2, ATF6B, FOXN3, RFXAP, GMEB1, FOXJ3, ZBTB32, FOXP2, TAF4, BATF3, SON, HNF1A, GATA2, NR2E3, LIMD1, ZNF300, SPIB, NEUROG1, ATF6, NKX2-2, ZNF281, NUCKS1, MID2, POU2F3, MED23, MSC, MBD3, TET1, KAT2B, ARNT2, HOXB1, MYBBP1A, NR2E1, POU3F3, BMAL1, FOXH1, PBX1, FOXE1, TWIST1, MBD1, EWSR1, ERF, PCGF2

Column: CTM2-14-e1796-s004.xlsx-Table_S3B-TF
Genes (1147): ZNF2, CREBZF, ZMYND11, BACH1, LYL1, PCBD1, TCF3, PRDM5, ZSCAN10, TFEC, TLE3, HOXC9, NKX3-2, NFIX, ZBTB17, NR2C2, RYBP, ZFAT, PAX1, FUS, SIRT1, ZIC1, IRF4, DBP, ATOH7, CRX, CREM, HOXA7, GATA4, RUNX2, GABPA, NFIA, CHD4, FOXJ3, ZBTB18, STAT6, ID3, SIX5, MYB, RFXANK, KDM5C, RUVBL1, MLXIP, HES1, ZBTB12, HOXA11, SPIB, TOX2, MECOM, VAX2, SIX3, DDIT3, NR4A1, KLF14, TGFB1I1, SKI, KLF3, POU4F3, SON, MEIS2, BHLHE40, ARNT, NFX1, MEOX1, HAND1, ZBTB5, PAX7, ZKSCAN7, TTF1, IRF2, EGR1, OTX1, HIC1, KLF16, PAX8, RLF, IRX3, RBAK, IKZF4, TOX, ARID3A, PLAG1, PAX4, ESX1, MED26, KAT8, ZNF354C, PHOX2B, SMARCA5, HOXD11, GSX1, BPTF, EVX2, SPZ1, HDAC3, FOXS1, TFAP2E, TSG101, GBX2, FGF2, IRF9, LHX6, MXD4, MYBL1, MESP2, BCL11B, CEBPA, WNT3A, EHF, ZBTB20, ZNF189, SNAI2, SMAD1, HMGB2, ZNF202, REL, PURA, ZNF20, KDM5B, ELF3, HOXB2, MITF, PLSCR1, CDC5L, ZNF335, GZF1, EBF2, TCF15, ESR2, TAF4, ZFHX3, HIVEP2, SOX9, CREG1, ZNF8, HOXD1, BATF3, MAML2, FAM170A, TFAP2B, CTNNB1, DMRTA1, RBFOX2, ZXDA, LMX1A, NFATC4, TBXT, KDM3B, STAT3, AKNA, HOXD10, HOPX, EMX1, POU4F1, LHX9, KLF4, NOTO, EBF3, TBX22, STAT5B, RCOR1, TBX15, THAP7, PRDM1, HMG20B, DNMT1, ATF6, CREB1, SRY, NFAT5, NKX2-6, LHX4, AR, TRERF1, UBP1, SMARCC1, PAX3, MSX2, ESRRA, ZNF175, IKZF5, FOXC2, TBPL2, LHX2, PARP9, IRX5, TEAD4, TEF, ASXL1, MSC, ATF7, TBX3, PEG3, ALX3, RARG, MYOD1, SMARCE1, NKX2-8, EZH2, FOSL2, SIX4, GLI1, ZIC3, ATF1, NR0B1, HES4, GLIS1, HSF4, ZNF224, KDM2B, FOXD2, TCF21, ZBED6, AEBP2, MYC, JUND, MAZ, PURB, LMO3, PRRX1, TFAP2C, HOXA3, FOXP4, POU2AF1, HOXC8, TBX18, RFX5, ZSCAN21, POU6F2, NRF1, NKX6-2, EBF1, KMT2C, FOXM1, PA2G4, SP8, NKX6-3, ZBTB32, MYF6, ETV4, PROP1, HESX1, MYF5, MYRF, BTAF1, RXRA, ZNF250, KCNIP3, SNW1, GFI1B, IRF1, NAB1, THAP1, LMO1, TOX3, MAFF, YAP1, DNMT3B, ZBTB38, TLX1, ZNF419, PRDM14, GATAD2B, GTF3A, INSM1, ZNF436, KLF15, ETV2, TRIM22, TET2, SKIL, PHF20, PIAS1, OLIG2, E2F2, PRMT5, CEBPE, ZKSCAN4, ZNF277, MAFK, NCOA2, NR5A2, KLF13, ZGPAT, KMT2A, CREB3L3, TRIM14, SOX17, COPS5, ZNF304, HIVEP1, EPAS1, DMTF1, LMO4, MYCL, GSX2, MBD2, HOXB3, ZNF266, MAFG, ZNF236, PLAGL2, ERF, ETS1, BCLAF1, ZHX3, YBX1, POU4F2, SND1, KLF9, E2F8, NFIB, DLX2, FOXL1, RARA, ATF2, CLOCK, MEF2C, EGR4, NCOA1, PAX9, SF1, ATRX, RB1, NFYC, ATF4, NFE2L2, TSHZ3, DNAJC1, NKRF, SOX2, VAX1, GMEB1, PPARA, THRA, NR1H4, ZNF350, TLE1, CREB5, HOXB1, POU2F2, FEZF1, NOTCH1, ZNF77, RBCK1, MLXIPL, ALX4, DNMT3L, UBTF, LITAF, HEY1, NEUROG1, ZNF395, DMRT1, TP53BP1, NFKB2, ZBTB7A, FOXD4, MESP1, SOX6, HOXA1, FIGLA, FLI1, ZNF256, LHX3, HDAC4, NR5A1, TLE4, GCM2, ONECUT3, HMX2, ETV3, ASCL4, ZEB1, TRIM27, AHRR, RFX2, HOXC11, PAX5, NANOGP8, PITX2, NFATC1, ZFP1, TBX5, RXRB, SALL4, PIAS2, ID1, ELK3, EGR3, ZNF322, IRX4, EN1, SP100, SRCAP, NR1H2, ZNF267, HINFP, SPDEF, CEBPB, TEAD1, NR1D2, TBX10, FEZF2, SIRT6, MED1, RELB, RBPJ, CUX1, PROX1, STAT1, NFKB1, BCOR, ARHGAP35, KLF8, FOXK2, MBD1, ZIC2, ZNF91, RBBP8, ZNF652, NEUROD2, E2F6, THRB, OSR2, SIN3B, TFE3, NPAS2, TWIST1, TLX3, ADNP, MNT, TBPL1, SP2, TFAP2A, NPAS4, ELF5, ZNF331, NSD1, PAWR, GATA5, SALL2, PDX1, FOXE1, HMX1, DMBX1, ASH1L, KLF17, SIX1, SUPT3H, ELK1, ATOH8, MEIS3, ZMYND8, PIR, FOXI3, SMAD5, REST, VSX1, ARNT2, EID1, HEY2, SOX1, NFIL3, CREB3, FOXN4, ZNF746, USF2, OTP, HMX3, ZNF85, SP7, PPARD, TRPS1, FOXA2, HOXC6, DACH2, ZNF571, SOX10, KLF5, TADA2A, SOHLH1, YBX3, NOBOX, KLF12, HES7, SMARCA1, SOX3, JDP2, ZNF653, FOSL1, ZNF423, ZNF24, ZNF711, TFDP3, SMARCD3, MXD1, PIAS3, SOX5, FOXH1, HDAC7, CREB3L2, SOX18, CTBP2, APBB1, RERE, FOXN1, KAT5, NEUROD1, ZNF382, YY1, LCOR, CEBPZ, SNAI1, SHOX, FOXC1, NME2, HES5, NHLH2, SRSF2, STAT4, SIN3A, TRIM8, ZFHX4, POU2F1, NCOR1, TBX2, ZNF165, SMAD4, ZNF384, EVX1, FOXQ1, ZNF268, SMAD6, E2F4, RBPJL, FOXL2, FLYWCH1, SMAD7, PAX6, TP53, RORB, MSGN1, NKX2-2, MED23, ASCL2, NFKBIB, ZFHX2, KLF11, ZSCAN9, TAF1, MID2, ZBTB8A, ZNF281, UNCX, JUN, ZNF174, MIXL1, HOXA2, PRDM10, NFKBIZ, ZMIZ1, BHLHE22, HOXC5, ZXDC, MAFB, DLX3, CIC, SOX4, WWTR1, SCX, HDGF, FOXP1, IRF3, TBL1X, NEUROG3, NCOA3, SUPT20H, VDR, HMGA2, NR2F1, MYCN, TP73, JUNB, HIVEP3, RUNX1, NONO, TBL1XR1, MTA3, VHL, HOXA10, KDM2A, MRTFA, TCF20, DRGX, PLAGL1, CREBBP, MYBL2, TCF23, PBRM1, FOS, HEYL, SALL3, NKX6-1, FOXF2, PIAS4, HIF3A, PCGF2, KMT2B, NFYA, NFE2L1, ZNF750, CAMTA1, ERG, CARF, ZBTB22, ZNF461, HOXB7, MKX, POU2F3, SPI1, FOSB, E2F1, ZBTB7C, SMAD3, DTX1, ESRRG, AEBP1, RFX1, PHF1, SMAD9, POU3F1, ISL1, MZF1, EWSR1, IRX1, ZFX, KLF6, PBX2, NR3C1, GTF2B, LHX8, TFAP4, LRRFIP1, PHF5A, ZBTB8B, ZFPM1, ZNF503, MAF, HNF4G, OLIG1, FOXF1, WT1, IRX2, ZFP64, NR3C2, SOX7, CITED2, PGR, ZFPM2, SATB1, GATA1, ZNF184, DNMT3A, PPP1R13L, URI1, TFCP2L1, SMAD2, PITX3, POU3F3, HOXB6, HBP1, MYBBP1A, DRAP1, CREBL2, TCF7L1, ZNF143, DAXX, CXXC1, GTF2IRD1, MEOX2, HOXB5, CGGBP1, LIMD1, ETV5, CASZ1, LEF1, ARX, HLF, ST18, PML, VSX2, ZNF135, MED12, ZNF274, TCF12, BHLHE23, PITX1, BHLHA15, SALL1, HR, TRIM15, HMGXB4, PAX2, ING4, RARB, ZGLP1, TBX6, ESRRB, BCL3, SREBF1, E2F7, NDN, DUX4, PER2, CREBRF, CTCFL, ZNF260, ATF6B, TBX4, ETV1, IKZF2, PASD1, GRHL1, EOMES, NFYB, PHB1, NR0B2, GATA3, JARID2, NHLH1, MNX1, E2F3, ZNF316, SOX11, KMT2D, DLX5, SOX8, TFEB, PATZ1, NKX3-1, XBP1, NUPR1, ZNF671, ZNF431, NPAS1, ZSCAN18, USF1, BRD4, ETS2, PRDM13, IRF5, NEUROG2, NRG1, FOXJ2, ETV7, TSHZ1, ELF4, RXRG, ISX, ZBTB48, ZKSCAN3, MED15, RCOR2, HOXC13, HOXB9, KLF1, SOX14, ATOH1, RAX, ZBTB44, MTA2, HLX, ARID3B, ZNF16, ZNF569, HOXD9, FOXO3, NAB2, NCOR2, MXI1, ELF2, PHOX2A, SCRT1, NRIP1, FIZ1, AIP, MAX, CEBPG, PPARGC1B, ID2, NEUROD4, KDM5A, ARID1A, ZBTB7B, GLIS3, TBX1, ZBTB4, CTCF, CCND1, RORC, ZBTB2, KLF10, MEF2B, NFIC, ONECUT1, LHX1, HES3, CREB3L1, ENO1, UTF1, TFAM, CUX2, TLX2, TLE5, ZNF76, CDX1, NACC2, IRF8, OVOL2, GLI2, EGR2, PPARG, NR2F2, FOXO4, NR1I3, FERD3L, IRF7, DMAP1, ZNF140, MEIS1, NR1D1, ZNF667, SETBP1, ONECUT2, FOXP3, TAF5, HCFC1, NR1H3, CNOT4, HOXD4, BSX, EMX2, SLC2A4RG, ZBTB16, YY2, ELK4, ARID4B, POU1F1, MYT1, LYAR, IRF2BPL, DR1, IKZF1, STAT2, HOXC10, BACH2, RFX4, ZC3H8, ID4, DLX6, HOXD8, ZNF692, CIITA, TBR1, NFATC2, DLX4, KLF2, NR2F6, NEUROD6, FOXD3, FOXO1, BARX1, IKZF3, ZNF362, HDAC1, PKNOX1, NR2E3, BATF, RREB1, MEF2D, ALX1, MLX, BCL6, GCM1, NFE2L3, FOXD1, ELF1, GATA6, TFDP1, FOXJ1, SIM1, AIRE, ZNF239, TP63, ZNF296, DDX5, CTBP1, ZNF195, BMAL1, TFCP2, RORA, PRDM4, CDX4, NR4A3, JAZF1, RELA, DOT1L, ZNF410, MYOCD, ZNF383, HOXC4, HDAC5, POU5F1, IRF6, MTF1, LDB1, ZBTB33, FEV, E2F5, LIN28A, TBP, PARP10, ZNF417, GFI1, TGIF1, PHF8, FOXA3, SATB2, NR2C1, TBX19, ZNF32, ZNF263, MAML1, HOXD3, CBFA2T3, SP3, XPC, HOXB8, EP300, NFATC3, HOXA5, ZBTB10, GRHL3, TBX20, MECP2, ABL1, BMAL2, PREB, TCF4, HOXA4, OSR1, SSRP1, SP1, TCF7, GLI3, NCOA6, HNF1B, EN2, SMARCA4, TWIST2, MBD3, ZNF804A, GTF2I, ZNF451, ZNF160, MAFA, GRHL2, FHL2, KMT2E, SREBF2, KAT2A, TRIM24, STOX1, CCDC62, ZNF217, CEBPD, BBX, KAT6A, NANOG, RHOXF1, TRIM31, MUC1, HNF4A, ZNF521, BATF2, ATF3, BRCA1, KLF7, PIN1, TRIM62, RFXAP, TCF7L2, ZNF219, NCOA4, SP6, TAF12, GTF2A1, NPAS3, PBX1, PARP14, KAT7, CBFB, HES6, HTATIP2, KAT2B, ARID1B, HOXB4, NUCKS1, GSC, L3MBTL1, POU3F4, BTG2, HOXD12, HHEX, SOHLH2, SHOX2, HIRA, BCL11A, HIPK2, ZBTB14, TFDP2, TRIM5, POU3F2, DACH1, HSF1, DLX1, CREB3L4, TFAP2D, NFKBIE, HNF1A, HMGB1, TSC22D1, HOXD13, E4F1, RFX3, ISL2, ARID5A, HOXA13, NKX2-3, ANKRD1, ZNF300, LMX1B, MTA1, NKX2-1, TBX21, SOX21, FOXO6, CDX2, HMBOX1, PPARGC1A, THAP9, SPIC, RUNX3, NACC1, DNAJC2, PARK7, PTF1A, BCL6B, ZHX2, NFE2, MSX1, FOXK1, HOXB13, ETV6, NR6A1, CNOT7, BARX2, HSF2, SFPQ, ZNF444, NPM1, HDAC9, ZNF492, TAL1, APEX1, TRIB3, ZFP42, KAT6B, NR4A2, HOXA9, MYT1L, SOX15, ADNP2, BRD7, TEAD2, OTX2, MTF2, VENTX, FOXA1, MYOG, ZEB2, PBX4, BHLHE41, FOXP2, TRIM21, FOXG1, ZNF205, LBX1, PRDM2, TRRAP, ZFP57, FOXI1, SIM2, TCFL5, PRDM16, ARID5B, STAT5A, DEAF1, PRRX2, SRF, SP4, ZSCAN26, RNF14, HIF1A, HMGA1, SMARCB1, NRL, ZNF398, ZNF699, NSD2, MEF2A, OVOL1, HAND2, ESR1, TRIM28, NKX2-5, ZBED1, AHR, NR2E1, KDM5D, FOXN3, ARID4A, SP5, GATA2, NR1I2, VEZF1, ASCL1, ZNF134, ATF5, ZNF148, TET1, SPEN, THAP11, SIX2, TERF2, LMO2

Column: CTM2-14-e1796-s004.xlsx-Table_S3C-TF
Genes (62): MSX1, DDIT3, HCFC1, NR2E1, PPARA, MECP2, NFE2L2, UNCX, FEZF1, SALL3, SP100, JAZF1, TRERF1, HMGXB4, TBX5, BPTF, TEAD2, SOX9, NR4A1, MYCN, ZBTB4, SFPQ, E2F2, FOXG1, PPARG, PCGF2, HDAC7, MEOX1, MYC, SIN3B, REST, STOX1, SREBF2, TFDP1, ZNF274, SP4, TRRAP, IRX2, HDAC5, HOXD8, NAB1, ZNF143, E2F4, DAXX, TBX15, RLF, HES7, ZNF175, E2F3, ARID3A, SRSF2, ZNF260, GLI2, CHD4, TFDP2, HOXB8, E2F1, OLIG2, HEY1, BACH2, TSHZ3, KMT2E

Column: CTM2-14-e1796-s001.xlsx-Table_S4A-Kinase
Genes (188): DAPK3, GSK3B, PIM2, BUB1, CLK1, WEE1, ROCK1, MAPK1, AKT2, PRKACA, STK11, RPS6KA6, DYRK1A, INSR, CDK17, CDK6, PRKD1, CDK16, IKBKB, LYN, PRKCD, PDK1, CHEK1, CDK4, MAPK11, ULK3, MAPK9, RPS6KB2, CDKL5, MAP3K8, CDK8, HCK, MAPKAPK5, CAMK2B, CLK2, CSNK2A1, MTOR, EEF2K, PRKAA1, PIM3, GRK2, RAF1, VRK1, SGK1, IGF1R, PRKACB, TRPM7, PRKDC, RPS6KB1, PKN1, NEK3, CAMK2G, FYN, TTK, CAMK2D, EGFR, RPS6KA5, CAMKK1, MAPK7, DYRK2, PAK2, ATR, STK3, CHEK2, RPS6KA2, MET, BRAF, LIMK2, MARK3, SGK3, MAPK3, PRKX, CDK18, PRKCA, NEK9, SRC, MAP2K4, DYRK4, SRPK2, ULK1, TNNI3K, IKBKE, CDK5, MAPKAPK2, STK38, YES1, ILK, CDK19, SYK, MAP3K7, CSNK1E, LATS1, MARK2, PRKCZ, ROCK2, AKT1, SIK1, ATM, NEK6, PTK2, LATS2, RSKR, PRKCB, NLK, PRKG2, CHUK, PRKCG, RET, MAP2K3, MAP2K1, PRKG1, MAP3K1, CLK3, UHMK1, CDK20, MARK1, MAPK4, LCK, SRPK1, WNK1, CAMK1, BMX, SGK2, RPS6KA3, RPS6KA4, CDK7, PAK4, PLK1, PRKCH, MAPK10, DYRK1B, RIPK2, PLK3, CDK1, HIPK2, GSK3A, MAPK6, PRKCI, ARAF, PAK1, ABL1, CAMK4, CSNK2A2, DAPK1, PIM1, LRRK2, AURKA, CAMK2A, GRK5, PRKCQ, STK16, CDK12, MAPK8, MAPK12, MAP2K2, AKT3, PIK3C3, CSNK1D, JAK2, MAP3K13, RPS6KA1, PRKD2, CDK11B, CDK9, CSNK1A1, MAPK14, CDK2, STK4, PBK, GRK6, NEK2, TTBK1, MAPK13, MAST2, CDC7, MELK, AURKB, TTBK2, DYRK3, MAP2K6, PRKCE, PRKAA2, STK17A, TBK1, PDPK1, CDK3, MAPK15, MAPKAPK3

Column: CTM2-14-e1796-s001.xlsx-Table_S4B-Kinase
Genes (21): STK16, PLK1, PAK4, PRKAA2, GSK3B, CSNK2A1, BUB1, CLK1, ULK1, MAPK8, CDK2, MAPK4, AURKB, TTK, CDK3, CDK4, NEK6, AKT2, CDK1, CDC7, MELK
